Paper: PMC7862768
Gene lists read by software from the paper's tables and supplementary files (Rummagene). Names were converted to human gene symbols, whatever the organism studied; row order is not kept.

Column: Table_1.xls-common-gene
Caption: in ESCA, including 1,776 up-regulated and 2,223 down-regulated mRNAs ( Supplementary Figure 2A and **Supplementary Table 1**)  Click here for additional data file
Genes (1688): ABCA13, ABCA6, ABCA8, ABCA9, ABCC9, ABI3BP, ACACB, ACADL, ACADM, ACADS, ACADSB, ACAN, ACAT1, ACBD7, ACKR1, ACLY, ACO2, ACRV1, ACTA2, ACTG2, ADA, ADAM12, ADAM33, ADAM8, ADAMDEC1, ADAMTS1, ADAMTS12, ADAMTS14, ADAMTS2, ADAMTS20, ADAMTS7, ADAMTS8, ADAMTSL1, ADAMTSL3, ADAMTSL4, ADCY5, ADCYAP1R1, ADH1B, ADHFE1, ADIPOQ, ADRA1A, AFF3, AFP, AGRN, AGTR1, AHNAK, AHSG, AIF1L, AKAP12, AKAP6, AKR1C4, ALDH6A1, ALDOB, ALG1L2, ALG3, ALK, ALPP, AMH, AMHR2, AMPD1, ANGPT2, ANGPTL1, ANGPTL3, ANGPTL5, ANGPTL7, ANK2, ANKRD13B, ANKRD35, ANKRD53, ANKS1B, ANLN, ANO5, ANTXR2, ANXA10, AOC3, AP3M2, APBB1, APLN, APLP1, APOA2, APOC2, APOF, AQP4, AQP9, AR, ARHGAP10, ARHGAP11B, ARHGAP39, ARHGAP6, ARHGEF25, ARHGEF26, ARHGEF37, ARHGEF9, ARID3A, ARPP21, ARRB1, ARRDC4, ASAP3, ASB2, ASB4, ASB5, ASCL5, ASF1B, ASPA, ASPG, ASPM, ASTN1, ASXL3, ATAD2, ATAD5, ATAT1, ATG9B, ATIC, ATL1, ATOSA, ATP11A, ATP1A2, ATP1B2, ATP2A1, ATP2B3, ATP6V0D2, ATP6V1G2, ATP8A2, ATR, AUNIP, AURKA, AURKB, AVPR1B, B3GNT4, B4GALNT2, BAMBI, BARX1, BARX2, BBC3, BCL2L12, BCL2L2, BDH2, BEND5, BEST2, BEX4, BGN, BHMT2, BICD1, BID, BIRC5, BIRC7, BLK, BLM, BLNK, BMERB1, BMX, BNC2, BNIPL, BOC, BOP1, BORA, BRCA1, BRCA2, BRIP1, BRIX1, BTC, BTD, BUB1, BUB1B, BYSL, C14orf180, C15orf62, C16orf89, C19orf81, C1QL4, C1QTNF3, C1QTNF6, C1QTNF7, C1QTNF9, C1orf115, C1orf21, C1orf210, C21orf58, C22orf23, C3orf18, C3orf70, C4BPA, C5orf34, C5orf46, C7, C8orf88, C9, CA2, CA5A, CA9, CABYR, CACNA1C, CACNA1H, CACNB2, CACNG7, CACNG8, CADM2, CADM3, CALD1, CALY, CAND2, CAPN12, CAPN13, CAPN9, CARTPT, CASQ1, CASQ2, CATSPERQ, CBFB, CBX2, CBX3, CBX7, CBX8, CBY2, CCBE1, CCDC138, CCDC150, CCDC178, CCDC18, CCDC34, CCDC69, CCDC73, CCDC78, CCDC80, CCDC86, CCDC9B, CCL14, CCN4, CCNA1, CCNA2, CCNB1, CCNB2, CCND1, CCNE1, CCNF, CCNG2, CCR8, CCSAP, CCT2, CCT5, CCT6A, CD177, CD276, CD300LG, CDC20, CDC25A, CDC25B, CDC25C, CDC45, CDC6, CDC7, CDCA2, CDCA3, CDCA5, CDCA7, CDCA8, CDH11, CDH19, CDH24, CDH3, CDK1, CDK2, CDKN2A, CDKN3, CDT1, CEL, CENPA, CENPE, CENPF, CENPH, CENPI, CENPN, CENPO, CENPU, CENPW, CEP131, CEP152, CEP55, CEP72, CES3, CFAP251, CFAP74, CFAP99, CFD, CFL2, CGAS, CGB5, CHAD, CHAF1A, CHAF1B, CHD5, CHEK1, CHEK2, CHGA, CHRDL1, CHRM2, CHRNA1, CHRNA3, CHRNA7, CHST1, CHSY3, CHTF18, CIDEA, CILP, CILP2, CIP2A, CIT, CITED2, CKAP2, CKAP2L, CKAP5, CKB, CKM, CKMT2, CKS1B, CKS2, CLCA4, CLDN1, CLDN16, CLDN6, CLEC3B, CLEC4G, CLEC5A, CLIC3, CLIC6, CLIP3, CLSPN, CLVS2, CMA1, CMTM5, CNGA1, CNKSR2, CNN1, CNNM1, CNR1, CNRIP1, CNTFR, CNTN2, CNTN3, COL10A1, COL11A1, COL12A1, COL19A1, COL1A1, COL1A2, COL22A1, COL27A1, COL3A1, COL4A1, COL5A1, COL5A2, COL5A3, COL7A1, COLEC12, COLGALT1, CORO2B, COX7A1, CPAP, CPB1, CPEB1, CPEB2, CPEB3, CPED1, CPM, CPNE1, CPNE7, CPO, CPQ, CPXM2, CREG2, CRP, CRTAC1, CRY2, CRYAB, CRYBG3, CSAG1, CSE1L, CSF2, CSRP1, CST1, CST2, CST4, CT45A10, CTHRC1, CTPS1, CTSF, CTSG, CTTNBP2, CXCL1, CXCL12, CXCL16, CXCL17, CXCL3, CXCL5, CXCL6, CXCL8, CYBRD1, CYP27B1, CYP27C1, CYP2C9, CYP4B1, CYSRT1, DAAM2, DACT3, DBF4, DBF4B, DCAF13, DCLK1, DCLK2, DCLK3, DCN, DCSTAMP, DDIAS, DDR2, DDX11, DDX27, DDX39A, DEPDC1B, DES, DGLUCY, DHX34, DIP2C, DIRAS1, DIXDC1, DKC1, DLC1, DLEU7, DLG2, DLGAP2, DLGAP5, DLL3, DLX4, DLX6, DMBX1, DMD, DMPK, DMRTA1, DNA2, DNAAF9, DNAH2, DNAJB5, DNAJC2, DNAJC28, DNMT1, DNMT3B, DOCK3, DONSON, DPF1, DPP10, DPP6, DPT, DSCC1, DSN1, DTL, DTNA, DTYMK, DUOX1, DUS4L, DUSP1, DUSP26, DUSP9, E2F1, E2F3, E2F7, EAF2, ECE2, ECI2, ECM1, ECRG4, ECT2, EGFL6, EIF4E3, ELANE, ELFN1, ELFN2, ELOVL4, EME1, EML1, EMP1, EN2, ENAM, ENDOU, ENOX1, ENTPD5, ENTREP1, EPB41L4A, EPGN, EPHA5, EPHB4, EPHX2, EPHX4, EPM2A, EPSTI1, ERCC6L, ERP27, ERVMER34-1, ERVV-1, ESM1, ETFDH, ETV4, EVA1A, EVPL, EVX1, EXO1, EZH2, F13A1, F2R, F2RL2, F5, F8, FAM107A, FAM110D, FAM111B, FAM135B, FAM13C, FAM149A, FAM177B, FAM180B, FAM186A, FAM24B, FAM89A, FANCA, FANCB, FANCD2, FANCG, FANCI, FAP, FAXDC2, FBLN1, FBXL22, FBXL6, FBXO32, FBXO5, FCER1A, FCER2, FCGR3A, FCHO1, FCRLB, FEN1, FERMT2, FGF10, FGF19, FGF2, FGF4, FGL1, FGL2, FHL1, FHL5, FIGNL1, FILIP1, FIRRM, FJX1, FKBP5, FLNA, FLNC, FMN2, FMO5, FNBP1, FNDC5, FOSL2, FOXC2, FOXD1, FOXF1, FOXI2, FOXI3, FOXL2, FOXM1, FOXN3, FOXP3, FOXS1, FRMD1, FRMD3, FRMPD4, FRRS1L, FSCN1, FSIP2, FUT9, FXYD1, FXYD5, FXYD6, FYCO1, GAB1, GABARAPL1, GABRD, GAD1, GALNT12, GALNT15, GALNT16, GALR1, GAS7, GAST, GATA5, GBX2, GCNT2, GCNT4, GCOM1, GDPD3, GFRA1, GFRA2, GGCT, GGH, GGT6, GHR, GINS1, GINS2, GINS4, GJA3, GJB4, GLB1L3, GLP2R, GLRB, GMPS, GNAL, GNAO1, GNAZ, GNG7, GNGT1, GNMT, GOLGA8N, GOLGA8R, GPC2, GPD1L, GPER1, GPIHBP1, GPM6B, GPR146, GPR17, GPR19, GPR78, GPR84, GPRASP1, GPRASP2, GPT, GPT2, GPX3, GREM2, GRHL3, GRIA1, GRIA2, GRIA3, GRIA4, GRIK3, GRIK5, GRIN2A, GRIN3B, GSN, GSTM5, GTPBP4, GTSE1, GUCA2B, GYPC, GZMB, H1-5, H2AC16, H2AC4, H2AX, H2BC26, H2BC9, H3C11, H3C12, H4C2, HADHB, HAPLN3, HAUS6, HAUS7, HCFC2, HCN1, HDC, HEATR1, HELLS, HELZ2, HENMT1, HES7, HHEX, HHIP, HIF3A, HIPK4, HJURP, HLF, HMCN2, HMGA2, HMGB3, HMGCLL1, HMMR, HOXB9, HOXC11, HOXC12, HOXC13, HOXC6, HOXD12, HPCAL4, HPGD, HPSE2, HROB, HS3ST6, HS6ST3, HSF2BP, HSP90AB1, HSPA2, HSPA6, HSPB2, HSPB6, HSPB7, HSPB8, HSPD1, HSPE1, HSPH1, IBSP, ICAM5, IER5L, IFI6, IFITM1, IFITM3, IFT56, IGF2BP3, IGFBP1, IGFBP6, IGFL2, IGFL3, IL11, IL11RA, IL13RA2, IL17C, IL1RN, IL23A, IL40, IL4I1, IL5RA, INHA, INHBA, INHBE, INPP5A, INSYN1, INTS8, IP6K3, IQCN, IQGAP3, IRAG1, ISM2, ISYNA1, ITGA11, ITGA2, ITGA7, ITGA8, ITGAX, ITGB8, ITIH5, ITM2A, ITPKB, ITPR1, JAG2, JAM2, JAM3, JPH1, JPH2, KANK2, KAT2A, KAT2B, KCNA2, KCNA5, KCNAB1, KCNB1, KCND3, KCNE2, KCNG3, KCNJ11, KCNJ14, KCNJ15, KCNK3, KCNMA1, KCNMB1, KCNMB2, KCNQ4, KCNS1, KCNS2, KCNT2, KCTD8, KIAA0408, KIAA0513, KIF14, KIF15, KIF18A, KIF18B, KIF1C, KIF20A, KIF23, KIF24, KIF2C, KIF4A, KIF4B, KIF5A, KIFC1, KISS1R, KIT, KL, KLF4, KLF9, KLHDC1, KLHL10, KLHL33, KLK11, KLK12, KNSTRN, KNTC1, KPNA2, KREMEN2, KRT1, KRT17, KRT32, KRT35, KRT75, KRT78, KRT83, KRT9, KRTAP3-2, KRTAP4-1, LAMA2, LANCL3, LAPTM4B, LBX2, LCE1E, LCN10, LCN6, LDB3, LDHD, LEF1, LEMD1, LEPR, LGALS7, LGALS9C, LGI1, LGI4, LHFPL7, LHX3, LIF, LIFR, LIG1, LILRB5, LIMK1, LIMS2, LINGO1, LIPG, LKAAEAR1, LMNB2, LMO3, LMOD1, LONRF2, LOXL2, LPCAT1, LPP, LRCH2, LRFN4, LRFN5, LRP8, LRRC15, LRRC17, LRRC46, LRRK2, LRRN4CL, LTBP4, LURAP1, LY6E, LY6G6C, LYAR, LYNX1, LYPD8, LYVE1, MAB21L3, MAD2L1, MADCAM1, MAGEA1, MAGEA10, MAGEA11, MAGEA3, MAGEA4, MAGEA6, MAGEC1, MAGEC2, MAGI2, MAL, MALL, MAMDC2, MAOA, MAOB, MAP1A, MAP1LC3C, MAP6, MAP7D2, MAPK15, MAPT, MARCKSL1, MAS1L, MASP1, MASTL, MAT1A, MATN3, MBOAT4, MC1R, MCEMP1, MCM10, MCM2, MCM3, MCM4, MCM5, MCM6, MCM7, MCM8, MDFI, MEIS1, MELK, MESP2, MEST, MET, METTL1, METTL24, MEX3A, MFAP2, MFAP4, MFAP5, MGME1, MICU3, MITF, MIXL1, MKI67, MLXIPL, MMP1, MMP10, MMP11, MMP12, MMP13, MMP14, MMP27, MMP3, MMP8, MMP9, MMRN1, MMS22L, MND1, MORN5, MPC1, MPDZ, MPP7, MRGBP, MRGPRF, MS4A15, MS4A2, MSC, MSH5, MSLN, MSRB3, MSX2, MT-ND6, MT1E, MT1F, MT1G, MT1H, MT1M, MT1X, MTARC2, MTBP, MTERF3, MTFR2, MTHFD1L, MTHFD2, MUC21, MUC6, MUCL1, MUSK, MUSTN1, MXI1, MYBL2, MYH11, MYL9, MYLK, MYO18B, MYOC, MYOCD, MYOM1, MYOT, MYOZ2, MYZAP, MZT1, NACAD, NACC2, NAP1L3, NAP1L5, NAT2, NBEA, NCAM1, NCAPD2, NCAPD3, NCAPG, NCAPG2, NCAPH, NDRG2, NEB, NECAB1, NEGR1, NEIL3, NEK2, NEU4, NEXN, NFASC, NHSL2, NIBAN1, NIM1K, NKAPL, NKD2, NKRF, NKX2-1, NKX2-3, NKX6-1, NLRP6, NMB, NME1, NNAT, NOP2, NOP56, NOP58, NOVA1, NOX4, NPAS4, NPBWR1, NPFFR1, NPM3, NPR1, NPTX1, NPY, NPY2R, NR0B2, NR3C2, NR4A3, NRG2, NRG4, NRSN1, NRXN1, NTN1, NTN4, NTRK3, NTSR1, NUDCD1, NUF2, NUP107, NUP155, NUP205, NUP37, NUP62CL, NUP85, NUSAP1, NXPH3, NXPH4, OAS2, OAS3, ODF2, OGN, OIP5, OLFM2, OLR1, OMD, ORC1, ORC6, OSCAR, OSM, OSR1, OTOP2, OTOP3, OTUD6B, OTX1, P2RX1, P2RX2, P2RY14, P3H1, P4HA3, PABPC1L, PABPC5, PACC1, PADI1, PAEP, PAFAH1B3, PAICS, PALLD, PALM2AKAP2, PAQR4, PARPBP, PAX2, PBLD, PBX1, PBXIP1, PCDH10, PCDH7, PCDH9, PCDHGB7, PCNA, PCP4, PCSK7, PCSK9, PDCD2L, PDCD4, PDE1A, PDE1B, PDE1C, PDE2A, PDE3A, PDE5A, PDE6A, PDE7B, PDGFD, PDIA2, PDK4, PDLIM3, PDZD4, PDZRN3, PDZRN4, PEBP4, PEG3, PER1, PER3, PGC, PGF, PGM5, PGR, PHOX2B, PHYHD1, PHYHIP, PI16, PID1, PIF1, PIGU, PILRB, PINK1, PIRT, PITPNM3, PITX1, PIWIL1, PKHD1L1, PKIB, PKMYT1, PKNOX2, PLA2G2C, PLA2G4D, PLA2G5, PLAC9, PLAU, PLCD1, PLCD4, PLCL1, PLCXD3, PLEKHG4, PLEKHN1, PLIN1, PLIN4, PLK1, PLK4, PLN, PLOD3, PLP1, PLXNA1, PLXNA3, PMAIP1, PMEPA1, PMP2, PNMA5, PNPLA1, PNPT1, POC1A, PODN, PODNL1, POGLUT2, POLD1, POLE2, POLQ, POLR1C, POLR1G, POP1, POPDC1, POPDC2, POU6F1, POU6F2, PPAT, PPBP, PPIL1, PPM1L, PPP1R12B, PPP1R12C, PPP1R14A, PPP1R1A, PPP1R3C, PPP2R3A, PPY, PRAME, PRC1, PRELP, PRICKLE2, PRIM2, PRIMA1, PRKAA2, PRKACB, PRKAR2B, PRKDC, PRPH, PRPH2, PRR11, PRR19, PRR5-ARHGAP8, PRR7, PRRX2, PRSS1, PRUNE2, PRX, PSMG1, PSRC1, PTCD1, PTCHD1, PTF1A, PTGDR2, PTGDS, PTGER3, PTGFR, PTGIS, PTGS1, PTH1R, PTK7, PTN, PTRH2, PTTG1, PTX3, PUS1, PUS7, PVR, PXMP2, PYGM, QSOX2, RAB27A, RAB42, RAB9B, RACGAP1, RAD18, RAD51AP1, RAD51D, RAD54B, RAD54L, RAE1, RAI2, RANBP1, RANBP3L, RASGRP2, RASL12, RASSF5, RBFOX3, RBL1, RBM20, RBP2, RBP7, RBPMS2, RCAN2, RCC1, RCC2, RCN1, RCN3, RDH12, RDM1, RECK, RECQL4, REEP1, REEP2, RELT, REP15, RERGL, RFC3, RFC4, RFWD3, RFX8, RGS2, RGS5, RGS9, RHBDF2, RHBG, RHCG, RHEBL1, RHOU, RHPN1, RIBC2, RIC3, RIMS3, RIPK2, RIPPLY3, RMI2, RNASEH2A, RNF150, RNF180, RNF182, RNF225, RNFT2, ROR1, ROS1, RP1, RPGRIP1L, RPL22L1, RPRM, RPS6KA5, RPS6KA6, RRM2, RRP9, RSPO1, RSPO2, RTKN, RTN4R, RTN4RL2, RUMY1, RUMY4, RUNX1, RUVBL1, RXRG, RYR3, S100A3, SAA1, SAA2, SAA2-SAA4, SAA4, SAC3D1, SAGE1, SALL4, SAPCD1, SAPCD2, SASH1, SBSPON, SCARA5, SCGB2A1, SCN2B, SCN7A, SCNN1B, SCNN1G, SCUBE1, SCUBE2, SEC14L5, SELENBP1, SEMA4F, SEMA5B, SERPIND1, SERPINE1, SERPINH1, SETBP1, SFRP4, SFTPA2, SFTPC, SGCA, SGCD, SH2D2A, SH2D5, SH3BGR, SH3BGRL, SH3BGRL2, SH3GL2, SHCBP1, SHISA2, SHISA3, SHOX2, SIDT2, SIGLEC11, SINHCAF, SIX1, SIX2, SIX3, SKA1, SKA3, SKP2, SLC12A8, SLC12A9, SLC13A5, SLC1A5, SLC22A17, SLC22A31, SLC24A4, SLC25A20, SLC25A22, SLC25A23, SLC25A32, SLC25A34, SLC25A4, SLC26A7, SLC28A2, SLC2A12, SLC2A2, SLC2A4, SLC2A7, SLC35D3, SLC35D4, SLC35F1, SLC39A10, SLC43A1, SLC45A1, SLC52A2, SLC5A6, SLC5A7, SLC6A1, SLC6A16, SLC6A3, SLC7A14, SLC7A3, SLC7A9, SLC8A1, SLC8A2, SLC8A3, SLCO1B1, SLCO1B3, SLIT2, SLIT3, SLITRK2, SLITRK3, SLMAP, SMARCD3, SMIM10, SMIM14, SMIM5, SMKR1, SMTN, SMTNL1, SMYD1, SNAI1, SNAP91, SNCB, SNCG, SNRPB, SNRPF, SNRPN, SNTB1, SNTG2, SNX24, SOBP, SOCS2, SORBS1, SORBS2, SORCS1, SOX12, SOX21, SOX5, SP8, SPACA3, SPARC, SPARCL1, SPC24, SPC25, SPDL1, SPEG, SPHKAP, SPINK5, SPINK7, SPOCD1, SPON1, SPON2, SPP1, SPRR3, SPRY4, SPTBN4, SRPX, SSB, SSBP2, SSC4D, SSC5D, SSTR1, ST6GALNAC1, ST6GALNAC6, STAB2, STARD9, STC2, STIL, STIM1, STK31, STK32A, STK32B, STMN2, STON1, STON1-GTF2A1L, STRA6, STRIP2, STX12, STX19, STX1A, SUCLG2, SULF1, SULT1B1, SULT2B1, SUSD4, SUV39H1, SUV39H2, SVEP1, SVIL, SYCE3, SYNC, SYNE1, SYNGR1, SYNM, SYNPO2, SYPL2, SYT10, SYT15, SYT7, TACC3, TACR1, TACR2, TAF1A, TAFA4, TAFA5, TAGLN, TAS1R1, TAS2R38, TBC1D31, TBX15, TCEA3, TCEAL2, TCEAL3, TCEAL5, TCEAL6, TCEAL7, TCF21, TCOF1, TDO2, TDRD5, TEAD4, TECTA, TEDC2, TEF, TENT5B, TENT5C, TERT, TEX19, TEX30, TFAP4, TFDP1, TG, TGFB1I1, TGFBR3, TGIF2, TGM1, THBS2, THRB, THSD4, THY1, TICRR, TIGD1, TIMELESS, TIMP1, TIPE3, TK1, TLN1, TM4SF19, TM7SF2, TMC6, TMEM100, TMEM171, TMEM201, TMEM217, TMEM220, TMEM25, TMEM40, TMEM47, TMEM52B, TMEM61, TMEM67, TMOD1, TMT1A, TNFRSF10A, TNFRSF10B, TNFRSF11B, TNFRSF12A, TNFSF12, TNNI3, TNNT1, TNS1, TNS2, TNXB, TOM1L2, TOMM40, TONSL, TOP1MT, TOP2A, TOX, TP53INP2, TPM1, TPM2, TPO, TPX2, TRAIP, TRARG1, TREM1, TRIB3, TRIM50, TRIM59, TRIP13, TRMT6, TROAP, TRPC1, TRPC4, TRPM2, TSC22D3, TSPAN2, TTC22, TTC28, TTC9, TTF2, TTK, TTLL10, TTLL7, TTYH3, TXNIP, UAP1L1, UBE2C, UBE2QL1, UBE2S, UBE2T, UCHL1, UCN2, UGT1A8, UGT2B15, UHRF1, ULBP1, ULBP2, UNC13C, UNC45B, UPF3B, UPK1A, UPK3B, USP2, UTP18, VAMP2, VAT1L, VAX1, VGLL1, VILL, VIP, VIPR2, VLDLR, VSIG2, VSTM2A, VXN, WDHD1, WDR62, WDR72, WFDC1, WFS1, WLS, WNT11, WNT2, WT1, XKR4, XPO5, XPOT, XRCC2, YDJC, ZBTB12, ZBTB16, ZBTB4, ZBTB47, ZC3HAV1L, ZCCHC24, ZCWPW2, ZDHHC15, ZEB1, ZFP2, ZFP69B, ZGRF1, ZHX1-C8orf76, ZNF132, ZNF135, ZNF185, ZNF280A, ZNF280C, ZNF367, ZNF385B, ZNF385D, ZNF415, ZNF454, ZNF467, ZNF469, ZNF471, ZNF536, ZNF540, ZNF568, ZNF569, ZNF582, ZNF626, ZNF677, ZNF695, ZNF728, ZNF835, ZNF844, ZP3, ZSCAN18
